Paper: PMC3121770
Source: Rummagene, which extracts columns of genes from supplementary tables. Genes are given as human symbols even where the study used another organism, and not in the table's order.

Column: pone.0021407.s003.docx-0-Table_S1_List_of_all_candidate_genes_tested_in_the_screen_1
Caption: and telomere function (e.g. ribosomal proteins), allowing us to focus on 386 potential factors (**Table S1**)  List of all candidate genes tested in the screen. No data were obtained for the genes indicated in red due to technical problems.(DOCX)  Click here for additional data file
Genes (252): PLK1, SNRNP200, LDLR, ZRANB1, TRIB2, MCM8, MYBL2, CHEK1, MED1, C5AR2, LEPROT, IK, TOPBP1, RPS5, E2F3, RRM1, PPP2R5D, KIAA1210, PRMT6, LTB4R2, GNAZ, RNF20, PLRG1, AKT3, ZNRF2, CEP83, ORC6, PPP2R1B, TOP2A, PXK, SF3A1, HMGN1, PCBP3, NFX1, ROGDI, WBP11, ZNF429, NSD2, NPAT, HIP1, XPO1, HNRNPU, NDEL1, PSMB4, ZNF77, PDHB, ZNF496, CCNA2, RPS16, USP10, UBA52, MCM10, RBBP6, PTPN23, PUDP, RPSA, NOSIP, POLK, RARA, SSX1, FCHO1, RSF1, PSMB9, ZNF335, ASB16, CLSPN, MYBBP1A, BARD1, AAK1, SNW1, P4HB, HNRNPF, ZC2HC1A, KDM8, NRM, SERTAD3, AQR, KNL1, ZSWIM6, PSMB6, RCBTB1, ZNF574, UBE3A, ZNRD2, PHPT1, RBM10, PTPDC1, KAT2A, PPARD, MED26, EIF3A, NUB1, ZNF442, ETNK1, PSMA1, SART1, TNFAIP3, DDB1, TAF4, OR7A17, FBXW5, HIRIP3, SNIP1, FBXO34, DLG4, MITF, NTRK3, TAF1C, RBBP8, PRPF8, PDE3B, PCNA, ALDOA, CDCA8, USP1, ZNF639, DCLRE1A, KAT7, PPM1B, DHX40, PSMA7, NDE1, DOP1A, NUP88, RNF115, GABRR3, SAE1, PA2G4, FAM216A, RNF141, FOXO1, MYC, RAD23A, GPATCH8, TTK, WAPL, SIRT5, ATRX, SFPQ, CSNK1D, PHF10, PRODH2, MED17, USP19, DHX33, FGFR4, RAD51, POLE, TDG, FASTK, PRKX, RPL11, DESI2, MED31, ZHX2, CDK5R2, RPL32, RPL5, COPB2, WDHD1, REV3L, CDC7, SACK1A, THRAP3, FBXL20, CASP8AP2, ANP32B, OTUD5, ERH, DCAF1, SND1, SMU1, WDR97, FAN1, RPA2, DAP3, GALK2, FBXO5, PLA2R1, KIF26B, AKAP13, DDX24, PELP1, ORC3, TEX14, POLR2D, ZNF81, RRM2, B9D1, SHLD2, SUPT6H, CENPE, MIF4GD, ZNF619, JADE1, INF2, NAPRT, PAK6, MOB1A, ARNT2, FBXO31, COPS4, UBE2E3, PSMD8, ZBTB21, TRIM68, SENP6, PSMD7, NPY1R, POLA1, XRCC4, ITPRIPL1, CNOT12, STRN3, SUPT5H, CHKA, SNU13, NSD3, CHAF1A, CALCRL, RFC3, ADGRE3, NOP53, PRH1, XPA, MASTL, YAF2, NEB, RRP1B, CCNK, RPL10, NFKBIL1, MIER2, ZNF567, ZNF460, BEX4, BRF1, NAP1L2, PPM1A, PPP4C, MPST, FCSK, HNRNPK, BRCA1, RBBP5, RDH5, SNN, RIF1, ZNF280C, NUSAP1, TMX4, HAUS5

Column: pone.0021407.s004.docx-0-Table_S2_Repetitions_of_suppression_of_11_candidate_factors_1
Caption: twice. In the repetitions all of the hits except YAF2 led to reproducible phenotypes (**Table S2**)  Repetitions of suppression of 11 candidate factors. (DOCX)  Click here for additional data file
Genes (8): POLA1, PCNA, DDB1, RRM1, SNW1, SNU13, SF3A1, YAF2
